Paper: PMC10703335
Gene lists read by software from the paper's tables and supplementary files (Rummagene). Names were converted to human gene symbols, whatever the organism studied; row order is not kept.

Column: pone.0295038.s003.docx-0-Gene; pone.0295038.s004.docx-0-Gene
Caption: KADAMTS9, rs9421589 (P = 9.42e-08) of FAM35A, and rs146386352 (P = 9.76e-06) of ROBO2 (**S2 Table**)  The significant 15 SNPs after discovery stage.(DOCX)  Click here for additional data file
Genes (11): ABCG2, ROBO2, TRIP10, CHST15, ADAMTS9, PTPN11, SLC2A9, CLPS, PPM1K, APP, SHLD2
